Paper: PMC4951640
Gene lists read by software from the paper's tables and supplementary files (Rummagene). Names were converted to human gene symbols, whatever the organism studied; row order is not kept.

Column: srep29629.nxml--Gene_names
Caption: verify the major differentially expressed tear proteins in DES subgroups compared to the CTRL. **Table 2**  Summary of the significantly differentially expressed proteins in DES subgroups compared to CTRL employing the targeted proteomics strategyDRYlip vs. CTRLSignificantPRR4FPSVSLQEASSFFRZG16BSCGB2A1DMBT1PROL1LACRTALDH3A1ENO1TFS100A8PEBP1ORM1S100A9
Genes (13): ZG16B, DMBT1, SCGB2A1, ORM1, PEBP1, LACRT, S100A8, TF, ENO1, OPRPN, PRR4, S100A9, ALDH3A1
